Paper: PMC3392438
Gene lists read by software from the paper's tables and supplementary files (Rummagene). Names were converted to human gene symbols, whatever the organism studied; row order is not kept.

Column: v1.xml-Table_IV-Compartment
Genes (12): CCL5 CD14 CFB CTSS CXCL10 CXCR4 GPNMB HCK IFI44 IRF7 LYN STAT1
